Paper: PMC9132262
Gene lists read by software from the paper's tables and supplementary files (Rummagene). Names were converted to human gene symbols, whatever the organism studied; row order is not kept.

Column: DataSheet_1.docx-1-Gene_ID
Caption: genes were selected from the RNA-seq data for further validation by qRT-PCR analysis ( **Supplementary Table 2**)  Analysis of differences in gene expression between the two groups  Click here for additional data file
Genes (7): AREG, BMP6, GDF15, HLA-G, NDRG1, PLIN2, RGS16

Column: DataSheet_1.docx-1-Gene_name
Genes (6): AREG, BMP6, GDF15, HLA-G, PLIN2, RGS16
